Gene lists read by software from the paper's tables and supplementary files (Rummagene). Names were converted to human gene symbols, whatever the organism studied; row order is not kept.

Genes (13): MT-ATP6, MT-ATP8, MT-CO1, MT-CO2, MT-CO3, MT-CYB, MT-ND1, MT-ND2, MT-ND3, MT-ND4, MT-ND4L, MT-ND5, MT-ND6
Column: pone.0027750.s009.doc-0-Gene
Caption: the sample size was very limited and this result should be treated with caution (**Table S8**)  Comparison of the non-synonymous (NS) and synonymous (S) substitutions at the terminal branch level in the phylogenetic tree between 12 LHON patients belonging to haplogroup M7b1′2 and 69 reported Chinese complete mtDNAs from the general populations. (DOC)  Click here for additional data file

Paper: PMC3216987
